Paper: PMC9709286 (part 3 of 3)
Source: Rummagene, which extracts columns of genes from supplementary tables. Genes are given as human symbols even where the study used another organism, and not in the table's order.

Column: Table_3.xlsx-Sheet1-Unnamed_10
Caption: Click here for additional data file
Genes (93): CD34 DPP7 NDUFA1 CTSS ANKH ADSS1 SDC3 LY9 ARHGAP24 BAIAP2L2 BCL2A1 LGALS3BP CRLF2 PLAUR FAU HIF1A ACACA ST14 LPL CH25H DGKZ FABP5 GNAS FAM20C CPQ B2M SCPEP1 ANXA5 APOE TNFSF8 CSF2RA CXCL16 CADM1 ST8SIA6 KCNJ2 MILR1 CACNA1A NPC2 CTSB SULF2 SOAT1 COX6A2 ATF3 PLEKHH2 TPD52 PLD3 CTSA ITGAX TSPO KIAA1217 CAPG EPHX1 GPI GCNT2 SLC16A3 PKM LRPAP1 MYO1E IGF1 GPR65 TYROBP IFITM3 CTSZ GUSB AXL MYO5A DNAJB14 TLR2 GOT1 SLC2A1 APLP2 LY86 APBB2 CD63 ENO1 LDHA SERPINE2 HACD2 TREM2 CSF1 SPP1 SLC11A1 PLEK HEXA RAMP1 PLEKHM2 CD83 RAP2B CD74 PEA15 NCEH1 CD9 PGAM1
